Gene lists read by software from the paper's tables and supplementary files (Rummagene). Names were converted to human gene symbols, whatever the organism studied; row order is not kept.

Genes (7): ERBIN IL6R PGM3 SPINK5 STAT3 TGFBR1 ZNF341
Column: HSR2-8-e70497.nxml-Table_1-Gene_s

Paper: PMC11922810
